Source: Rummagene, which extracts columns of genes from supplementary tables. Genes are given as human symbols even where the study used another organism, and not in the table's order.

Genes (47): ARAF, BRAF, ATIC, ADH1C, ARID5B, AXIN2, BLM, ADH1A, ASXL1, ABCB4, BCR, AIP, BIRC3, BRCA2, ALK, ADH1B, BAX, BAD, BARD1, AKT1, APC, ARID1B, AXL, ALDH2, AKT2, BCL2, BRD4, ATR, ASCL4, BRCA1, BAP1, AKT3, BAK1, AMER1, ATRX, AR, ATM, AURKB, ARID1A, ABCC2, B2M, AURKA, ARID2, ATF1, BMPR1A, ADGRB3, BCL2L11
Column: CTM2-10-e254-s001.docx-1-ABCB1
Caption: SUPPORTING INFORMATION  Click here for additional data file

Genes (43): CYP2A6, CSF1R, CRKL, CDKN1A, CYP19A1, CREBBP, CUL3, CDK6, CDK4, CYP2A13, CDH1, CDK8, CDC73, BTG2, BUB1B, CBL, CTLA4, CD74, CTCF, CDA, CCNE1, CHD4, CEP57, CHEK2, BTK, CCND1, CDKN1B, CHEK1, CYLD, CDK12, CASP8, CEBPA, CXCR4, CDKN2C, CBLB, CTNNB1, CDKN2B, CDK10, CDKN2A, CD274, CYP2A7, CDKN1C, CUX1
Column: CTM2-10-e254-s001.docx-1-BRIP1
Caption: SUPPORTING INFORMATION  Click here for additional data file

Genes (46): EWSR1, DENND1A, ERCC2, DPYD, FANCD2, FANCE, DAXX, DHFR, ERBB4, EP300, EGFR, FAT1, ETV6, EXT2, ERCC3, DICER1, DDR2, FANCG, DLL3, FANCM, ERBIN, ERCC4, ERBB2, FANCI, EPHA2, ETV1, FANCF, EPCAM, CYP3A5, ETV4, EPHA3, FANCA, ERCC5, EML4, EPHB2, EPAS1, FANCL, EZH2, ERCC1, DUSP2, EXT1, EPHA5, ERBB3, ESR1, DNMT3A, FANCC
Column: CTM2-10-e254-s001.docx-1-CYP2D6
Caption: SUPPORTING INFORMATION  Click here for additional data file

Genes (47): IDH2, GATA3, IFNGR1, FGFR2, GRM8, IL7R, HDAC9, FLT1, FGFR1, FGF19, GATA2, GATA1, GRM3, HLA-A, GSTT1, FLCN, GSTM5, INPP4B, GATA6, GNAQ, HDAC2, GSTM4, FGFR4, HSD3B1, HGF, GATA4, IKZF1, GRIN2A, IFNG, FOXP1, GSTM1, FH, FRG1, HNF1B, HRAS, IKBKE, FGFR3, FOXA1, IGF1R, GNA11, IGF2, GSTP1, FLT4, IDH1, HNF1A, FLT3, GNAS
Column: CTM2-10-e254-s001.docx-1-FBXW7
Caption: SUPPORTING INFORMATION  Click here for additional data file

Genes (47): KDR, KIT, JARID2, MLH1, LHCGR, JAK1, MEN1, MGMT, MET, JUN, MLLT1, KMT2D, MAP3K1, MDM2, MPL, MECOM, JAK3, KMT2C, KLLN, KDM6A, MCL1, KRAS, MDM4, KIF5B, JAK2, LZTR1, KIF1B, MAX, KEAP1, MITF, LMO1, MEF2B, KMT2B, MAP3K4, KITLG, MLLT3, KDM5A, MLH3, MAP2K2, KMT2A, LYN, AFDN, MAP2K1, LRP1B, MAP2K4, MED12, MAP4K3
Column: CTM2-10-e254-s001.docx-1-IRF2
Caption: SUPPORTING INFORMATION  Click here for additional data file

Genes (47): PHOX2B, PBRM1, NFE2L2, PDGFRB, MSH6, PDGFRA, NOTCH2, PGR, NOTCH1, MTOR, MYD88, NQO1, MYCL, NF1, PAX5, PAK3, PDCD1LG2, PALB2, MSH2, MTHFR, PDCD1, NSD1, PIK3C3, NOTCH3, MUTYH, PRKN, NFKBIA, PDE11A, NBN, PARP1, NKX2-4, MYCN, PARP2, PDK1, PALLD, NRAS, NPM1, NKX2-1, NRG1, NTRK3, NF2, NTRK2, NCOR1, MYH9, MYC, NAT1, NTRK1
Column: CTM2-10-e254-s001.docx-1-MRE11A
Caption: SUPPORTING INFORMATION  Click here for additional data file

Genes (47): RB1, PPARD, PLK1, PTCH1, PRSS1, RAC1, PRKACG, RAD51B, RHOA, RAF1, PIK3R1, PPP2R1A, POLD1, RECQL4, PMS2, PTEN, PIK3R2, PTPN11, POLD3, RAD51D, PTK2, QKI, RAD50, PKHD1, PRKCI, RELN, RAD54L, PRF1, RAC3, RET, PMS1, POLH, RAD51, PLAG1, RAD51C, PRKDC, PRDM1, PTPN13, RARA, PTPRD, RASGEF1A, PRKACA, POLE, POT1, PRSS3, PRKAR1A, RARG
Column: CTM2-10-e254-s001.docx-1-PIK3CA
Caption: SUPPORTING INFORMATION  Click here for additional data file

Genes (46): STMN1, SOX1, STAT3, SOS1, SOX2, TEKT4, SEPTIN9, TAP2, STK11, SRC, SMAD4, SMARCB1, SF3B1, TAP1, SDHB, SOX14, RRM1, RNF43, SMARCA4, SETBP1, RUNX1T1, SDHA, SUFU, SLC34A2, RPTOR, STAG2, SPOP, SMO, SLC7A8, TEK, SBDS, RUNX1, STT3A, SOX21, SMAD7, SLC3A2, SDHC, SGK1, SMAD2, ROS1, SDHD, SDC4, SMAD3, SETD2, SRY, SPRY4
Column: CTM2-10-e254-s001.docx-1-RICTOR
Caption: SUPPORTING INFORMATION  Click here for additional data file

Genes (40): TNFAIP3, TET2, VHL, TSC1, TPMT, TYMS, TOP1, TNFRSF19, TNFRSF14, VEGFA, TTF1, ZNF2, VAMP2, TNFRSF11A, TOP2A, TUBB6, TMPRSS2, YAP1, XRCC1, WRN, TUBB4B, TP53, TP63, ZNF217, WAS, XPA, WT1, U2AF1, TMEM127, ZNF703, TNFSF11, TSHR, TUBB4A, UGT1A1, TUBB3, CCN6, THADA, TSC2, XPC, TGFBR2
Column: CTM2-10-e254-s001.docx-1-TERT
Caption: SUPPORTING INFORMATION  Click here for additional data file

Paper: PMC7737756
